Paper: PMC6238392
Source: Rummagene, which extracts columns of genes from supplementary tables. Genes are given as human symbols even where the study used another organism, and not in the table's order.

Column: LSA-2018-00113_TableS2.xlsx-Table_S2-Table_S2_-_List_of_genes_translated_under_mild_oxidative_stress_200_µM_AS
Genes (94): ACTG1, ALDOA, ATF4, AURKAIP1, BANF1, BEX3, C12orf57, CKB, COX6B1, CUTA, DPM3, EEF1A1, EID1, EIF4A1, EIF5A, ELOB, ENO1, FAM43A, FASN, FAU, FMC1, FOXC2, GAPDH, GPX1, H1-0, H2AZ1, H3-3B, H3-4, H3C13, HES4, HMGB2, HMX3, HNRNPA2B1, HSPA1A, HSPA8, IRS4, JUN, LGALS3BP, MARCKSL1, MAZ, MCM7, MIF, MORF4L1, MRFAP1, MRPS12, MRPS26, MT2A, MYL6, NAA38, NDUFB10, NME3, NOP56, NR2F1, PCBP1, PCNA, PDCD5, PFN1, POLR2I, POP7, PSENEN, PTMA, RACK1, RAN, ROMO1, RPL10A, RPL11, RPL13, RPL18, RPL23, RPL27, RPL3, RPL7A, RPL8, RPLP2, RPS15, RPS21, RPS28, RPS8, RUVBL1, SAMD11, SF3B5, TIMM13, TMEM107, TPI1, TRAPPC1, TRIM28, TRMT112, TUBA1A, TUBB, TUBB4B, TUFM, UBB, UBC, VIM

Column: LSA-2018-00113_TableS2.xlsx-Table_S2-Unnamed_1
Genes (102): ACTG1, ALDOA, ATF4, AURKAIP1, BANF1, BEX3, C12orf57, CKB, COX6B1, CUTA, DPM3, EEF1A1, EID1, EIF4A1, EIF5A, ELOB, ENO1, FAM43A, FASN, FAU, FOXC2, GAPDH, GPX1, H1-0, H2AC14, H2AC16, H2AC18, H2AZ1, H2BC14, H2BC3, H3-3B, H3-4, H3C13, H3C3, HES4, HMGB2, HMX3, HNRNPA2B1, HSPA1A, HSPA8, IRS4, JUN, LGALS3BP, MARCKSL1, MAZ, MCM7, MIF, MORF4L1, MRFAP1, MRPS12, MRPS26, MT-ATP8, MT-ND4L, MT-ND6, MT2A, MYL6, NAA38, NDUFB10, NME3, NOP56, NR2F1, PCBP1, PCNA, PDCD5, PFN1, POLR2I, POP7, PSENEN, PTMA, RACK1, RAN, ROMO1, RPL10A, RPL11, RPL13, RPL18, RPL23, RPL27, RPL3, RPL7A, RPL8, RPLP2, RPS15, RPS21, RPS28, RPS8, RUVBL1, SAMD11, SF3B5, TIMM13, TMEM107, TPI1, TRAPPC1, TRIM28, TRMT112, TUBA1A, TUBB, TUBB4B, TUFM, UBB, UBC, VIM

Column: LSA-2018-00113_TableS1.xlsx-Table_S1-Unnamed_3
Genes (147): ACLY, ADAR, AHCY, AIF1L, ALDH18A1, ALDOA, ATP1A1, ATXN2, ATXN2L, C1QBP, CANX, CCT5, CCT6A, CCT7, CKB, CNOT1, CNOT10, CNOT12, CNOT9, EEF2, EIF3A, EIF3B, EIF3D, EIF3E, EIF3F, EIF3G, EIF3H, EIF3I, EIF3J, EIF3K, EIF3L, EIF4A1, EIF4B, EIF4G1, EIF4G2, EIF4G3, ELAVL1, ENO1, EPRS1, FAU, FKBP4, FMR1, FUBP1, FUBP3, FUS, G3BP1, G3BP2, GANAB, GART, GPI, HINT1, HNRNPA3, HNRNPAB, HNRNPD, HNRNPDL, HNRNPF, HNRNPUL2, HSP90AA1, HSP90B1, HSPD1, HSPE1, IK, KHDRBS1, KIF5B, LDHA, LDHB, LRPPRC, LRRC47, LSM12, LUZP1, MACF1, MAP4, MDH1, MDH2, NPM1, NUDC, NUFIP2, PA2G4, PABPC1, PABPC4, PABPN1, PAICS, PARK7, PCBP1, PCBP2, PDIA3, PEBP1, PEG10, PGD, PGK1, PHB1, PHB2, PLS3, POLDIP3, PPIA, PPP2R1A, PRRC2A, PRRC2C, PSAT1, PSMC2, PTMA, RALY, RAN, RBM25, RBM3, RPL17, RPS11, RPS12, RPS13, RPS14, RPS15, RPS2, RPS21, RPS24, RPS28, RPS5, RPS6, RPS7, RPS9, RPSA, RTRAF, RUVBL1, SHMT2, SLC1A5, SRP14, STAU1, TARDBP, TARS1, TCERG1, TCP1, TIA1, TIAL1, TPI1, UBA1, UBAP2L, UCHL1, VCP, WDR1, YARS1, YBX1, YBX3, YTHDF1, YTHDF2, YTHDF3, YWHAB, YWHAE, ZCCHC3
